Paper: PMC12000331 (part 2 of 2)
Gene lists read by software from the paper's tables and supplementary files (Rummagene). Names were converted to human gene symbols, whatever the organism studied; row order is not kept.

Column: 44318_2025_402_MOESM4_ESM.xlsx-WT_and_p21-SYMBOL
Genes (348): ABCC2, ACOX2, ACVR2B, ADCY5, ADO, ADSL, AFG3L2, ALKAL2, ALOX15, AMPD3, ANKMY1, ANKRD17, ANKRD27, ANKRD30BL, ANKRD54, ARHGAP33, ARRDC4, ASAP2, ATM, ATP8A2, AURKB, B3GALT1, BGLAP, BLM, BMP4, BUB1B, C10orf105, C11orf87, C17orf75, C18orf54, C1orf35, C4orf54, CABLES1, CALCRL, CAMKK2, CAMP, CARD10, CARM1, CBARP, CCDC191, CCDC27, CCDC60, CCL25, CCT8L2, CD2, CD248, CD70, CD8B, CDCA8, CDH6, CENPF, CENPU, CEP55, CFAP299, CFAP58, CHAMP1, CLDN18, CLSPN, CNBD2, CNOT6L, COL6A5, CRABP1, CRTAC1, CSNK1E, CSNK1G1, CTCF, CTDNEP1, CTF1, CTSF, CWH43, CYP26B1, DAZL, DCAF16, DCUN1D4, DDIAS, DEFB115, DES, DEUP1, DLG5, DNAH14, DNAH9, DOCK10, DOCK3, DPEP1, DPPA3, DRICH1, DSCAML1, DTYMK, DYNLL2, DYNLRB2, E2F4, EDC3, EFCAB6, EFCC1, ELFN2, ELL, EML2, ENGASE, EPHX3, ESM1, ESPL1, ETAA1, F11, FAM117B, FAM204A, FASN, FBLIM1, FBXL20, FBXO31, FBXO41, FCHSD2, FDPS, FLRT1, FMO4, FOXM1, FOXN1, FSTL5, FUS, FZD10, GABRA2, GFI1, GFRA1, GMEB2, GMIP, GOLGA6L7, GP1BB, GPR132, GPR26, GPR62, GRTP1, GSE1, GSG1L, H3C15, HBB, HCN1, HGFAC, HRH4, HS3ST4, HS6ST1, HTT, IER2, IER5, IFT70B, IL2, INSM1, INTU, IQSEC1, ISCU, ITFG1, JMJD8, JPH2, KANK3, KBTBD8, KCNC4, KCNK10, KCTD2, KDM4B, KIF16B, KIF18B, KRT75, KRT85, LGMN, LHFPL4, LNX2, LOC124906280, LOC400499, LPAR3, LRRC14B, LRRC43, LSMEM2, LSR, MAMSTR, MAP3K10, MAP3K12, MAP4K4, MCEE, MCM2, MCOLN3, MEI1, METTL4, MLPH, MND1, MRFAP1L2, MRPL51, MYADM, MYO5C, MYO7A, MZT2A, NBAS, NDUFS7, NELL2, NFIC, NFKBID, NGFR, NKPD1, NKX1-1, NKX6-2, NOTCH3, NOTUM, NPPC, NR1D2, NTNG1, NUP210, NUP37, NXPE2, OLIG2, OR2L8, OR5AN1, OVOL2, P2RX3, P2RY6, P4HA3, PAF1, PCCB, PCNT, PCNX2, PDXP, PEX10, PFDN4, PGA5, PGBD5, PHAF1, PHF21B, PIAS2, PKP4, PLGLB2, PLXNA1, PLXNC1, PLXND1, POFUT2, POLI, POLQ, PPP1CA, PPP2R2D, PRDM2, PRR35, PSMB10, PTRHD1, QTRT1, RAB1A, RAB20, RAB29, RAD54L, RAD54L2, RAG2, RASA2, RASIP1, RBM15B, RBPJ, REXO1, REXO5, RFC4, RGPD1, RIIAD1, RNF125, RNF24, ROGDI, RPAP3, RPEL1, RPLP1, RPN1, RPS24, SACK1F, SAMD14, SBF2, SCN9A, SCNN1G, SEC16B, SELENOO, SENP3, SERBP1, SERPINA11, SETD5, SH3RF1, SHCBP1, SHFL, SHMT2, SIPA1, SIPA1L2, SKI, SLC16A6, SLC22A14, SLC22A31, SLC25A36, SLC35E1, SLC35G2, SLC39A11, SLCO1C1, SMARCA4, SMG9, SMTNL2, SNAP25, SNIP1, SOWAHB, SOX18, SP3, SPHK1, SPMIP9, SPNS3, SRGAP2C, SRL, STON1-GTF2A1L, STOX1, SUDS3, SWAP70, TBX1, TCF25, TCFL5, TEAD4, TEX29, TFCP2L1, TFG, TFPI, THBS3, TIMM29, TLR2, TMEM132B, TMEM145, TMEM158, TOM1L1, TPST2, TRIM37, TRMU, TRPM2, TRPV1, TTC32, TTLL1, TXNDC16, UBE2E2, UBE2L5, VPREB3, WDR24, WIPI1, WRAP53, XPC, XPNPEP1, XYLB, YME1L1, YRDC, ZFPM1, ZNF331, ZNF397, ZNF490, ZNF579, ZNF750, ZNF821, ZSWIM2, ZSWIM9

Column: 44318_2025_402_MOESM4_ESM.xlsx-WT_and_TAD-SYMBOL
Genes (277): AARSD1, ABCA8, ABCD3, ABI3BP, ADAM12, ADGRA3, AFAP1L2, AGBL4, AHCTF1, AIRIM, ANO9, ANXA2R, APOBEC4, APPBP2, ARFGEF2, ARHGAP19, ARHGEF16, ARID5A, ARMC3, ASPNAT, ASXL1, ATM, ATRNL1, AUNIP, AURKB, B4GALT5, BBS12, BCL2, BLM, BRIP1, C17orf58, C6, CA10, CAMK2D, CARD14, CCDC179, CCDC60, CCNE1, CCR3, CDC20, CDC25B, CDC42EP4, CDCA3, CDH13, CDH7, CDH9, CDKN2D, CDKN3, CDYL2, CENPA, CENPF, CENPS, CEP112, CEP55, CEP57, CHGB, CHML, CHRNA3, CIT, CKAP2, CKAP2L, CLEC4F, CNTN5, COQ2, CRNN, CSNK2A2IP, CSTF3, DARS2, DCC, DDX5, DEPDC1, DERL2, DGKD, DIAPH3, DIRAS1, DMAC2L, DMBX1, DNAJB12, DNMT3B, DOK6, DTNA, DYRK1A, ECHDC2, EHD3, EP300, EPB41L5, EPOR, ERCC4, ESPL1, EXOSC7, FADD, FADS3, FAM110A, FAM117A, FAM117B, FAM13A, FAM24A, FBXL5, FBXO4, FDPS, FDXR, FKBP4, FNDC3A, FOXI2, FRRS1, FSHR, GABRG1, GADD45B, GAL3ST3, GNPDA2, GPM6A, GRIK3, GTSE1, GXYLT1, H2AZ1, H3C14, H3C15, HASPIN, HAUS1, HCN1, HDHD5, HNRNPU, HPS1, HSD11B2, ICA1L, IFI44, IFNAR1, IGF1, IGSF5, INCENP, INTS7, ITGBL1, KAZALD1, KBTBD13, KCNH7, KCTD18, KCTD3, KIAA1328, KIF11, KIF14, KIF19, KIF22, KLHL1, KMT5C, KRAS, LCORL, LIN54, LLGL1, LOC105378947, LPO, LRP1B, LRRC43, LRRC45, LRRC4C, LYSMD2, LYZL4, MAD2L1, MAN1C1, MAPK10, MCCC1, MGMT, MIS18BP1, MROH2B, MSH4, MSMO1, MTCL1, MYH15, MYRF, NCAPH, NCOA3, NEK2, NIPA2, NLRP6, NMNAT3, NMU, NOL4, NOLC1, NR1H3, NRXN3, NSD2, NUP85, NYAP2, OIP5, OPTC, OR4E1, OR5M11, OR6C75, OR8B8, OTOL1, PABPC4, PAX2, PCNX2, PDCD4, PDE1A, PDZRN4, PGP, PIAS2, PLD5, PLIN4, PLK2, PLOD2, PNLIP, POLE, POLG, PPARG, PRC1, PRF1, PRKCQ, PRKD1, PRR11, RAD54L, RAD9A, RAP1GDS1, REC114, RETREG1, RFC3, RFC4, RIC8B, RNASEH2B, RPS24, RPUSD1, RUMY3, RUMY4, SASS6, SCN8A, SCYL2, SERGEF, SKA2, SLC35G2, SLC36A4, SLC38A1, SLC39A8, SLC4A4, SLITRK6, SOX9, SPAG5, SPC24, SRGAP1, SRSF1, SRSF8, SSH2, ST8SIA2, ST8SIA3, STIL, SUCNR1, SUDS3, SYCE2, TBX4, TDRD3, TEAD1, THAP8, TICRR, TIMELESS, TK1, TLL1, TRAIP, TRIM59, TROAP, TUNAR, UBE2K, UBE2T, UNC5C, USP10, USP31, UVSSA, VGLL4, VPS54, XPNPEP1, YJU2, YME1L1, ZBED11, ZDHHC8, ZNF32, ZNF385D, ZNF688, ZNF823, ZWINT

Column: 44318_2025_402_MOESM4_ESM.xlsx-WT_only-SYMBOL
Genes (1835): AARSD1, ABCA12, ABCA4, ABCA8, ABCB6, ABCD3, ABCG1, ABCG8, ABI2, ABI3BP, ACSF3, ACSM2A, ACTL8, ACTN2, ACVR1C, ACVR2A, ACVR2B, ACVRL1, ADAM19, ADAMTS15, ADAMTS20, ADAMTS3, ADCY2, ADCY3, ADCY5, ADGRA3, ADGRG5, ADGRL2, ADO, ADRA2A, ADRA2C, ADSL, ADSS2, AEBP2, AFF3, AFG3L2, AFM, AGBL4, AGO1, AHCTF1, AHNAK2, AIMP1, AJAP1, ALCAM, ALDH3A1, ALKAL2, ALLC, ALOX15, ALOXE3, ALS2CL, AMACR, AMH, AMPD3, AMTN, ANAPC5, ANGPTL1, ANGPTL3, ANHX, ANKAR, ANKDD1A, ANKEF1, ANKRD13C, ANKRD17, ANKRD22, ANKRD30A, ANKRD36C, ANKRD49, ANKRD63, ANKRD9, ANO4, ANO9, ANTXR2, ANXA10, AP2A2, APAF1, APOBEC4, APOF, APOH, APRT, AQP8, AREL1, ARHGAP19, ARHGAP20, ARHGAP32, ARHGEF10L, ARID3B, ARL17B, ARL5A, ARL6, ARMC9, ARPC2, ARPP21, ARRDC4, ARSA, ARSI, ARSJ, ASB14, ASPNAT, ASXL1, ASXL3, ATAD1, ATAD5, ATF1, ATG4D, ATG7, ATM, ATN1, ATOH1, ATP1B1, ATP2A2, ATP2C1, ATP6V1E2, ATP8B1, ATP9B, ATRNL1, ATXN3, ATXN7L3B, AVPI1, AVPR1B, AXL, B3GALNT1, B3GALT1, B3GALT2, B3GLCT, B4GALNT2, B4GALNT3, B4GALT6, BACH1, BAMBI, BANF2, BAZ2B, BCAT1, BCHE, BCL11B, BCL7A, BCO1, BDH2, BEND5, BEND7, BGLAP, BICRA, BIVM, BLOC1S4, BLTP1, BLTP2, BMP3, BMP4, BMPR1B, BMPR2, BNC1, BNIP5, BPI, BPIFB6, BRCA1, BRICD5, BRIX1, BRK1, BRMS1L, BTBD9, BTC, BTN2A2, BUB1B, C10orf88, C11orf65, C12orf75, C14orf39, C16orf89, C16orf96, C17orf58, C19orf47, C1QL2, C1orf105, C1orf21, C1orf87, C20orf144, C20orf202, C3orf70, C4orf17, C4orf51, C6, C8B, CA10, CA7, CABLES1, CABP7, CACNA1E, CACNA1H, CACNA1I, CACNA2D2, CACNA2D3, CACNG3, CALCRL, CAMK2D, CAMP, CAMSAP2, CAMSAP3, CAMTA1, CAPN13, CAPN9, CAPSL, CAPZA1, CARHSP1, CARM1, CARMIL2, CASP8, CASQ2, CATSPERT, CAV3, CBLN2, CBLN4, CBX7, CC2D2A, CCDC142, CCDC154, CCDC158, CCDC175, CCDC178, CCDC181, CCDC190, CCDC191, CCDC195, CCDC198, CCDC34, CCDC60, CCDC73, CCDC82, CCDC88A, CCDC9, CCDC90B, CCKAR, CCL28, CCL7, CCM2L, CCN1, CCND1, CCNT2, CCR1, CCR3, CCSER1, CCSER2, CCT8L2, CD1C, CD2, CD200R1, CD247, CD44, CD86, CD8B2, CDC20, CDC25A, CDC42BPG, CDC7, CDCA8, CDH1, CDH10, CDH11, CDH12, CDH18, CDH2, CDH22, CDH6, CDH7, CDH8, CDH9, CDK17, CDKN2D, CDKN3, CDON, CDS1, CDYL2, CEACAM19, CEACAM8, CECR2, CENPF, CENPM, CENPS, CEP128, CEP135, CEP192, CEP295, CFAP126, CFAP144, CFAP210, CFAP299, CFAP54, CFAP97, CGGBP1, CHAMP1, CHD2, CHD4, CHDH, CHID1, CHKA, CHKB, CHML, CHODL, CHPT1, CHRM3, CHST8, CIMAP3, CISD1, CIT, CKAP2L, CKAP5, CLC, CLDN18, CLEC12B, CLEC14A, CLIP1, CLSPN, CLTCL1, CMPK1, CMTM8, CNGA3, CNMD, CNNM1, CNRIP1, CNTN1, CNTN5, CNTN6, CNTNAP5, COL11A1, COL16A1, COL6A1, COL6A5, COL6A6, COLEC11, COLGALT2, COMMD9, COMTD1, COPZ1, COQ10A, COQ8A, COX7B2, CPA3, CPAP, CPEB2, CPLX1, CPS1, CRACDL, CRAMP1, CREBBP, CRELD2, CRTAC1, CRYZL1, CSNK1E, CSNK1G1, CSNK2A1, CSPG4, CSTF2T, CSTF3, CTDSPL, CTDSPL2, CTF1, CTH, CTNNA3, CTNNB1, CTNND2, CTU1, CWH43, CXCL12, CXXC1, CYP24A1, CYP26A1, CYP26B1, CYP4B1, CYP4X1, CYSLTR2, DAAM1, DAPL1, DARS2, DCAF8, DCC, DCD, DCDC1, DCHS2, DCLK2, DCT, DCUN1D4, DDB2, DDI2, DDIAS, DDX50, DDX6, DENND1B, DENND2B, DENND6B, DEPDC1, DESI2, DEUP1, DFFA, DGCR8, DGKD, DGKQ, DHPS, DHRS2, DHRS9, DHX15, DHX32, DHX9, DIAPH3, DIO3, DIP2B, DIP2C, DIPK2A, DIRAS1, DIS3L, DKK2, DLG1, DMAC2L, DMBX1, DMRTB1, DNAH8, DNAH9, DNAJB1, DNAJB12, DNAL1, DNER, DOCK3, DOK5, DOK6, DOK7, DONSON, DPF1, DPF3, DPP10, DPP8, DPP9, DPPA3, DPY19L2, DRC11, DRD2, DRD3, DRICH1, DSC3, DSCAML1, DTWD1, DTYMK, DYDC1, DYDC2, DYNC1H1, DYNC1LI1, DYRK1A, DYSF, E2F4, EBF4, ECE1, ECRG4, EDC3, EDDM3B, EDEM3, EEF1AKMT1, EFCC1, EFNA1, EFNA2, EFNB3, EGF, EGLN3, EHD3, EIF1AD, EIF4A1, EIF5A2, ELAVL1, ELL, ELMOD1, ELP4, EMB, EMCN, EMP2, EMSY, ENGASE, ENKD1, ENO1, ENOPH1, ENOX1, ENPEP, ENTPD1, EP300, EPB41L4A, EPB41L5, EPC2, EPHA3, EPHA4, EPHA6, EPHA8, EPHX1, ERBB4, ERC2, ERCC4, EREG, ERO1B, ESF1, ESRRG, ETAA1, ETHE1, ETNPPL, ETV6, EVI5, EXOSC7, F11, F2, FA2H, FADD, FAIM, FAM114A2, FAM117A, FAM117B, FAM124B, FAM13A, FAM13C, FAM161A, FAM168A, FAM171A1, FAM204A, FAM219B, FAM241A, FAM24A, FAM25A, FAM78B, FAM81A, FANCF, FANCL, FAR2, FARP1, FAT4, FBLIM1, FBLL1, FBLN5, FBRSL1, FBXL19, FBXL20, FBXL5, FBXL7, FBXO22, FBXO27, FBXO4, FCER2, FCHO1, FCHSD2, FCRL4, FCRL5, FDX1, FDXR, FEZ2, FGF12, FGF3, FHDC1, FHIP2A, FHIT, FHOD3, FIGN, FILIP1L, FKBP4, FLRT1, FLT1, FMN1, FMN2, FMNL2, FMO4, FN3KRP, FNDC3A, FNIP1, FOXB1, FOXE3, FOXI1, FOXK2, FOXM1, FOXN4, FRAS1, FRMD4B, FRMPD2, FRRS1, FRS2, FSHR, FSTL4, FSTL5, FTMT, FTO, FUBP1, FYB1, FZD10, GABRA1, GABRA2, GABRB3, GABRG1, GAD2, GADD45A, GADL1, GAK, GAL3ST3, GALC, GALNT2, GALNT3, GAP43, GARIN3, GARIN6, GAS2, GAS2L3, GATAD2A, GBE1, GCFC2, GCLM, GCM2, GCNT7, GDF10, GEN1, GGTLC1, GID4, GIGYF2, GINS1, GINS3, GK5, GLI2, GLT8D2, GLYR1, GMPPB, GNG2, GNG4, GNG7, GNPDA2, GOLGA5, GOLGA6L7, GOLGA7B, GOLM2, GORASP2, GOT2, GPAT3, GPATCH2L, GPBP1, GPC6, GPCPD1, GPHRB, GPM6A, GPR135, GPR139, GPR149, GPR151, GPR157, GPR26, GPR4, GPR62, GPR83, GPRC5B, GPSM2, GPX4, GRAMD1B, GRB14, GREM2, GRIA4, GRID2, GRIK3, GRIN2A, GRIP1, GRSF1, GRXCR1, GSG1L, GSK3B, GSX2, GTF2A1, GTSE1, GUCY1A1, GUCY1B1, GULP1, GXYLT1, GXYLT2, GYPA, GYPB, GYPC, H1-8, H3-5, H3Y1, H3Y2, HACL1, HACL2, HAGH, HAP1, HAPLN1, HASPIN, HAUS1, HAUS4, HAVCR1, HBA2, HBB, HCN1, HCN2, HDHD5, HEATR3, HECTD1, HECTD3, HECW2, HELLS, HEMK2, HES1, HES3, HGFAC, HIGD2A, HIP1R, HIVEP3, HLA-C, HMGB2, HMGN2, HNMT, HNRNPA1L2, HNRNPLL, HNRNPU, HOOK1, HPGD, HPS1, HPSE2, HRH4, HS3ST1, HS3ST3A1, HS3ST4, HS6ST1, HSD11B2, HSD17B11, HSPA13, HTRA3, HTT, HYDIN, HYI, IAPP, IER2, IFFO2, IFI44, IFNAR1, IFT27, IFT70B, IGF1, IGF1R, IGFBP4, IGFBP7, IGFL3, IGLL5, IGSF21, IGSF5, IGSF8, IKZF3, IL15, IL1R2, IL1RAP, IL2, IL21, IL2RA, IL34, IL6R, INCENP, INKA2, INO80C, INPP4B, INSC, INSL5, INSM2, INSYN2B, INTS7, INTU, IPMK, IPO8, IQCF2, IQCK, IQGAP1, IQSEC1, IQSEC3, IRF3, IRX1, ISL1, ISM1, IST1, ISX, ITFG1, ITGA2, ITGAD, ITGAX, ITGB3, ITIH1, ITIH5, ITLN2, ITPR2, IZUMO1R, JAM3, JMY, KANSL1L, KAZN, KBTBD3, KBTBD8, KCNA6, KCNC1, KCNC4, KCNE2, KCNF1, KCNG2, KCNH7, KCNH8, KCNIP3, KCNJ10, KCNJ8, KCNK10, KCNN3, KCNRG, KCNS1, KCNS3, KCTD15, KCTD2, KCTD3, KDM4B, KDM4E, KDM5A, KDM8, KEAP1, KIAA1217, KIF11, KIF20B, KIF22, KIF23, KIF3C, KIF5B, KIRREL2, KIT, KIZ, KL, KLF17, KLF18, KLF5, KLHL1, KLHL23, KLHL30, KLHL40, KLHL8, KLK4, KLKB1, KLRD1, KMO, KMT5C, KNTC1, KRABD2, KRAS, KREMEN1, KRT24, KRT75, KRT85, KRTAP5-8, KSR1, KSR2, KYNU, LAMA1, LAMC2, LAP3, LARP6, LBR, LCLAT1, LCORL, LDAH, LDHB, LEMD3, LGALS3BP, LGI2, LGMN, LHB, LHFPL4, LIMCH1, LIN52, LIN54, LIN7A, LIN9, LIPJ, LLGL1, LMAN2L, LMNTD1, LMO3, LOC100652777, LOC100996696, LOC102724207, LOC107984227, LOC124900189, LOC124902561, LOC124902897, LOC124903573, LOC124904792, LOC124905139, LOC124905962, LOC124906280, LOC128031832, LOC128031834, LOC400499, LPAR2, LPAR3, LRAT, LRCH1, LRCH3, LRFN5, LRPPRC, LRR1, LRRC14B, LRRC39, LRRC41, LRRC43, LRRC45, LRRC4C, LRRC52, LRRC66, LRRC70, LRRC75A, LRRC9, LRRIQ3, LRRN2, LRRTM4, LSAMP, LSP1, LSR, LTA, LTA4H, LUZP2, LYRM4, LYST, MAB21L1, MAB21L2, MACROH2A2, MAD2L1, MAGI1, MAGOHB, MALRD1, MALT1, MAMSTR, MAN1C1, MAN2B2, MAP1LC3A, MAP3K10, MAP3K12, MAP3K19, MAP3K21, MAPK10, MAPK11, MARCHF1, MARK1, MAX, MBIP, MBL2, MBOAT2, MC1R, MC5R, MCCC1, MCEE, MCM2, MCOLN3, MCTP2, MCUB, MDGA2, MDH1, ME3, MEAF6, MED17, MED24, MED4, MED6, MEF2C, METTL15, MFAP2, MFN2, MGAT4C, MGAT5, MGMT, MGST1, MIGA1, MIMS2, MINDY2, MINK1, MIS18A, MIS18BP1, MKI67, MKRN3, MLN, MLPH, MMP14, MN1, MNDA, MPG, MPI, MRE11, MRFAP1L2, MROH2B, MRPL37, MRPL43, MRPL47, MRPL51, MRPS15, MRPS21, MRPS25, MRPS27, MSH4, MSH6, MSI1, MSS51, MT4, MTA3, MTIF3, MTMR14, MTR, MTSS2, MTTP, MUC19, MYADM, MYBL2, MYBPC1, MYF6, MYH15, MYLIP, MYO10, MYO16, MYO3B, MYO5C, MYO7A, MYOZ2, MYRF, MYZAP, NAALADL2, NAB1, NABP1, NADK, NAGA, NALCN, NARS2, NASP, NAV1, NBAS, NBPF15, NBPF6, NBPF8, NCAPH, NCK2, NDC80, NDEL1, NDUFB8, NDUFC1, NDUFS5, NEB, NEDD1, NELL1, NELL2, NEO1, NFASC, NFATC1, NFIC, NFKB1, NFKBID, NFRKB, NIBAN3, NID2, NIPA2, NIT1, NKD2, NKX1-1, NKX2-2, NKX3-2, NKX6-2, NLRP5, NLRP6, NME2, NMNAT2, NMNAT3, NMU, NNAT, NOLC1, NOP56, NOS1, NOTCH3, NPAP1, NPAS3, NPC2, NPHS2, NPR3, NR1D2, NR1H3, NR5A2, NRBP1, NRDE2, NRG3, NRP2, NRXN1, NRXN2, NSD2, NT5C1B, NT5C2, NTHL1, NTNG1, NTS, NTSR1, NUAK1, NUAK2, NUDT16, NUDT8, NUMB, NUP133, NUP210, NUP85, NXPE2, NYAP2, NYNRIN, ODAPH, ODR4, OGFOD1, OLA1, OLFM3, OLIG2, OPCML, OPTC, OR10W1, OR11A1, OR11H2, OR14L1, OR1E1, OR1S1, OR2AG1, OR2G3, OR2L8, OR2M3, OR2M5, OR2T11, OR4A5, OR4C13, OR4C46, OR4D11, OR4M1, OR51F2, OR56A1, OR5AN1, OR5AU1, OR5M11, OR6C70, OR6C75, OR8B8, ORC4, OSBP, OSR1, OTOGL, OTOL1, OTOS, OTP, OTUD4, OTUD7A, OVCH1, OVOL2, OVOL3, OXSR1, OXTR, P2RX2, P2RX3, P2RY1, P2RY6, P4HA3, P4HB, PACRGL, PACSIN1, PADI4, PAK4, PALD1, PAM, PANX1, PAPSS1, PAQR3, PAQR5, PARD3, PARD6B, PARP6, PAX2, PAX7, PBX1, PCBD1, PCCB, PCDH15, PCDH7, PCNX2, PCSK2, PCSK6, PDCD6IP, PDE1A, PDE5A, PDHA2, PDLIM1, PDLIM5, PELI2, PEX10, PEX11A, PEX19, PEX5L, PFDN2, PFDN4, PGA5, PGGT1B, PGP, PGR, PHB1, PHC3, PHF21B, PHLPP1, PHLPP2, PHOX2B, PI16, PI4K2B, PIAS2, PID1, PIGB, PIGU, PIK3C3, PIMREG, PIP4K2A, PKDCC, PKIG, PKP2, PKP4, PLA2G12A, PLA2G12B, PLA2G2C, PLA2G4A, PLAAT5, PLB1, PLCB4, PLCD4, PLCL1, PLCXD2, PLD5, PLEKHD1, PLEKHF1, PLEKHG4B, PLEKHG7, PLIN4, PLOD2, PLPP4, PLXDC2, PLXNC1, PMAIP1, PNLIPRP1, PNMA8B, PNPT1, POLD1, POLD3, POLQ, POLR2L, POM121L2, POTEC, POU1F1, POU4F1, POU4F2, PP2D1, PPARG, PPARGC1A, PPHLN1, PPIAL4G, PPIB, PPP1CA, PPP1R1C, PPP2R2C, PPP2R2D, PPP4R3A, PRCD, PRDM15, PRDM2, PRDM5, PREPL, PRG2, PRG3, PRG4, PRICKLE1, PRKCA, PRKCQ, PRKG2, PRL, PRMT3, PRODH, PROM1, PROS1, PRPF3, PRPH, PRR35, PRRC1, PRRC2C, PRRX1, PRSS8, PRXL2A, PSMA1, PSMB10, PSMC3IP, PSMC5, PSMD8, PSME4, PSMG1, PSPC1, PTBP1, PTGER1, PTGR3, PTMA, PTPN14, PTPN20, PTPN6, PTPRC, PTPRF, PTPRG, PTPRJ, PTPRM, PTPRQ, PTPRS, PTTG2, PYDC2, PYY, QRFPR, QSER1, QTRT1, R3HCC1L, R3HDM2, RAB1A, RAB20, RAB38, RAB3C, RAB6B, RACGAP1, RAD51AP2, RAD52, RAD54L, RAD9A, RAG2, RAI14, RALBP1, RALGAPA2, RALGAPB, RAN, RAP1GDS1, RAPGEFL1, RAPH1, RARRES1, RASA2, RASGEF1A, RASGEF1B, RASIP1, RASL11A, RBBP5, RBBP8, RBBP9, RBM14, RBM19, RBM24, RBMS1, RBP2, RBSN, RBX1, RDH11, REC114, REG3G, REL, RELT, RERGL, RETREG1, REV1, REXO1, RFC3, RFLNA, RFT1, RFX4, RGPD1, RGS18, RGS2, RGS21, RGS4, RGS5, RGS9BP, RICTOR, RIF1, RIIAD1, RILPL2, RIMKLA, RIT2, RMDN3, RNASE9, RNASEH2B, RND2, RNF125, RNF150, RNF152, RNF24, ROBO1, ROBO2, ROR1, RORA, RPAP2, RPAP3, RPE, RPEL1, RPGRIP1L, RPL10L, RPL3, RPN1, RPS16, RPS24, RPS27, RPS6KC1, RRM1, RRM2, RSPH6A, RTCB, RTKN2, RTN4, RTTN, RUMY4, RUVBL1, RXFP2, RYBP, RYR3, SACK1C, SART3, SATB1, SATB2, SAXO6, SBF2, SBK3, SCAP, SCART1, SCLY, SCN4A, SCN7A, SCN9A, SCNN1B, SCUBE1, SCYL2, SCYL3, SDR9C7, SEC16B, SELENON, SELENOO, SEMA5B, SEMA6C, SEMA6D, SERBP1, SERGEF, SERPINA11, SERPINA3, SERPINA9, SERPINB7, SERPINI1, SETD5, SFN, SFT2D3, SFTPA2, SFXN2, SGCG, SGIP1, SGO1, SH2D7, SH3BP1, SH3BP4, SHCBP1, SHCBP1L, SHFL, SHISA4, SHISA6, SHMT2, SIGLEC5, SIGLECL1, SIM2, SIPA1L2, SIRT1, SIVA1, SLA2, SLAMF6, SLC10A2, SLC12A5, SLC12A7, SLC15A4, SLC15A5, SLC17A6, SLC1A2, SLC1A3, SLC1A6, SLC22A14, SLC24A3, SLC24A4, SLC24A5, SLC25A3, SLC25A36, SLC29A3, SLC2A4RG, SLC2A5, SLC34A2, SLC35E1, SLC35G2, SLC38A1, SLC38A11, SLC39A10, SLC39A8, SLC40A1, SLC45A1, SLC45A3, SLC49A3, SLC4A4, SLC4A5, SLC5A7, SLC5A9, SLC66A2, SLC66A3, SLC6A11, SLC6A15, SLC8A2, SLCO1B1, SLCO4C1, SLCO6A1, SLITRK1, SLITRK6, SMAD2, SMARCA4, SMIM14, SMIM32, SMIM46, SMNDC1, SMOX, SNAP25, SNORC, SNRNP27, SNRPN, SNTN, SNX7, SON, SORCS1, SORCS2, SOS1, SOWAHB, SOX1, SOX14, SOX9, SP3, SPACA3, SPAG5, SPATA7, SPC24, SPEF2, SPHKAP, SPINK14, SPINK2, SPINT3, SPMIP10, SPMIP2, SPMIP9, SPNS3, SPOCK1, SPRED1, SPRR2B, SPRR2E, SRD5A3, SRGAP1, SRGAP2, SRGAP2C, SRPRA, SRRM4, SRSF8, SRSF9, SSBP3, SSH2, SST, ST3GAL2, ST6GALNAC3, ST8SIA2, ST8SIA3, ST8SIA4, STAC, STAG1, STARD13, STARD5, STARD6, STK24, STK40, STOML3, STON1-GTF2A1L, STOX1, STPG2, STPG4, STRADA, STRIP1, STRN, STT3B, SUCLG2, SUCNR1, SUDS3, SUFU, SULF2, SUMO1, SV2C, SVOP, SWAP70, SYCE2, SYDE2, SYN3, SYNE2, SYNPO2, SYT16, TAF13, TAFA1, TARBP1, TAS2R1, TASOR2, TATDN2, TBCK, TBX1, TBX15, TCF12, TCFL5, TDRD12, TDRD3, TDRD5, TEAD2, TEAD4, TECRL, TEDC1, TEFM, TEKTIP1, TESC, TET2, TEX29, TF, TFAP2C, TFAP4, TFDP1, TFDP2, TFG, TFPI, THAP11, THAP8, THBS3, THNSL2, THOC1, TICRR, TIGIT, TIMELESS, TIMM13, TIMP3, TINCR, TKTL2, TLCD3B, TLCD4, TLL1, TLN2, TM4SF18, TM4SF4, TM6SF2, TM7SF3, TMC3, TMC7, TMCC3, TMCO2, TMDD1, TMED5, TMEM117, TMEM132B, TMEM132D, TMEM135, TMEM145, TMEM150B, TMEM17, TMEM232, TMEM236, TMEM247, TMEM44, TMEM51, TMEM72, TMEM87B, TMEM97, TMTC1, TMTC3, TNFRSF19, TNFSF12, TNIK, TNIP2, TOM1L1, TOP1, TP53, TP53BP2, TP53TG5, TPBGL, TPMT, TPO, TPRG1, TRABD2A, TRABD2B, TRADD, TRAIP, TRAP1, TRIM37, TRIM60, TRIM62, TRIM66, TRMT10A, TRMT2A, TROAP, TRPM2, TRPV1, TRPV2, TSBP1, TSHB, TSHR, TSHZ2, TSKS, TSN, TSPAN11, TSPAN9, TSSK1B, TTC13, TTC32, TTC34, TTL, TTLL13, TTN, TUBB8, TUNAR, TXNDC2, TYRO3, UBB, UBE2C, UBE2E2, UBE2E3, UBE2K, UBE2L5, UBE2N, UBE2T, UBE2Z, UBL3, UBP1, UBTF, UCN3, UCP3, UGGT2, UGT2B28, UGT2B4, UGT3A1, UHRF1, UNC13C, UNC5C, UPF1, USH2A, USP1, USP10, USP15, USP29, USP31, USP35, UTF1, UVSSA, VAC14, VAMP1, VANGL1, VAPB, VEZF1, VGLL4, VIL1, VPREB3, VPS29, VRK3, VWA3B, VWC2L, WASHC2C, WDFY2, WDFY4, WDR24, WDR49, WDR72, WDR75, WDSUB1, WFDC2, WIPF2, WIPI1, WNK1, WNT5A, WNT6, WNT7A, WNT7B, WRAP53, WSCD2, XPC, XPOT, XRCC3, XYLB, YARS2, YOD1, YWHAQ, ZBTB20, ZC3H11B, ZC3H12C, ZDHHC11, ZDHHC11B, ZDHHC17, ZDHHC19, ZFP42, ZFP57, ZFP90, ZFPM1, ZIC4, ZNF132, ZNF217, ZNF254, ZNF256, ZNF257, ZNF331, ZNF385A, ZNF385D, ZNF396, ZNF408, ZNF414, ZNF423, ZNF429, ZNF507, ZNF521, ZNF532, ZNF536, ZNF557, ZNF571, ZNF579, ZNF586, ZNF638, ZNF654, ZNF665, ZNF688, ZNF689, ZNF695, ZNF701, ZNF708, ZNF714, ZNF717, ZNF821, ZNF829, ZNF860, ZNF892, ZNF90, ZNHIT6, ZNRF1, ZNRF3, ZRANB3, ZSCAN31, ZSWIM2, ZSWIM9, ZWINT, ZYG11A
